Paper: PMC7982650 (part 8 of 45)
Source: Rummagene, which extracts columns of genes from supplementary tables. Genes are given as human symbols even where the study used another organism, and not in the table's order.

Column: Data_Sheet_2.xlsx-Table_S4-Unnamed_11
Caption: (Ishigaki et al., 2020). The details of the two GWAS data are provided in **Supplementary Table 1**  Click here for additional data file
Genes (1924): AARSD1, ABCA7, ABCB9, ABCE1, ABHD17B, ABT1, ABTB2, ACAP1, ACCS, ACSS1, ACTG1, ACTR2, ACTR3, ADA, ADAM19, ADAM28, ADAM8, ADAMTS6, ADD3, ADGRE5, ADGRG5, ADK, ADORA2A, ADPGK, AEN, AFF3, AFTPH, AGAP2, AGO2, AGPAT5, AHI1, AIM2, AK9, AKAP11, AKAP13, AKAP19, AKIRIN1, AKNA, ALDH16A1, ALG10, ALKBH5, ALOX5, ALOX5AP, AMD1, AMPD3, AMZ1, ANAPC16, ANK1, ANK2, ANK3, ANKAR, ANKHD1, ANKLE2, ANKMY1, ANKRD11, ANKRD12, ANKRD13A, ANKRD33B, ANKRD36, ANKRD36B, ANKRD36C, ANKRD37, ANKRD44, ANKRD6, ANKS6, ANO9, ANP32B, ANTXR2, ANXA6, AP1G2, AP1S3, AP4S1, APBB1IP, APOBEC3C, APOBEC3D, APOBEC3F, APOBEC3G, APOD, APPL1, ARAP2, AREG, ARF6, ARFGAP2, ARGLU1, ARHGAP11B, ARHGAP15, ARHGAP24, ARHGAP25, ARHGAP27, ARHGAP30, ARHGAP45, ARHGAP5, ARHGAP9, ARHGDIA, ARHGDIB, ARHGEF1, ARHGEF2, ARHGEF39, ARID1B, ARID3A, ARID3B, ARID4A, ARID4B, ARID5A, ARID5B, ARIH1, ARL11, ARL4A, ARL5A, ARL6IP5, ARL6IP6, ARMH1, ARPC1B, ARPC2, ARPC3, ARRDC2, ASH1L, ASIP, ASTE1, ATAD2B, ATAD3C, ATAD5, ATF7IP, ATG101, ATG13, ATM, ATOSA, ATP10D, ATP2A3, ATP2B1, ATP6V0A2, ATP6V0D1, ATP9B, ATPAF2, ATXN1L, B3GNT7, B4GALT1, B9D2, BACC1, BACH1, BACH2, BAG5, BAIAP3, BAK1, BANK1, BANP, BASP1, BAZ1A, BAZ2A, BBX, BCAR3, BCAS2, BCAS4, BCL11A, BCL2, BCL2A1, BCL2L11, BCL2L14, BCL7B, BCL9L, BCLAF1, BDP1, BEND5, BEND6, BFAR, BFSP2, BHLHE41, BICD1, BICD2, BIN1, BIN3, BIRC3, BLK, BLNK, BLOC1S2, BMF, BMS1, BOD1L1, BORCS5, BORCS6, BPTF, BRAF, BRCA2, BRD1, BRD2, BRD4, BTAF1, BTBD1, BTBD7, BTF3, BTG1, BTG2, BTLA, BTN2A2, BTRC, C12orf42, C12orf75, C16orf54, C17orf107, C19orf25, C1GALT1, C21orf91, C2CD3, C2orf69, C9orf40, C9orf72, CALM1, CAMK1D, CAMKK1, CAPG, CARD11, CARD8, CARMIL1, CASP10, CASP4, CASP8, CBFA2T3, CBX6, CBX7, CCDC138, CCDC141, CCDC146, CCDC174, CCDC186, CCDC32, CCDC50, CCDC57, CCDC6, CCDC69, CCDC77, CCDC85A, CCDC88B, CCDC88C, CCDC93, CCDC97, CCND3, CCNH, CCNI, CCNT1, CCNT2, CCR2, CCR6, CCR7, CCSER1, CD180, CD19, CD1C, CD200, CD200R1, CD22, CD27, CD2AP, CD37, CD38, CD40, CD44, CD47, CD48, CD52, CD53, CD55, CD69, CD70, CD72, CD74, CD79A, CD79B, CD80, CD82, CD83, CDC42SE1, CDC42SE2, CDCA7, CDCA7L, CDHR3, CDK11A, CDK13, CDK14, CDK5R1, CDKN1A, CDKN2D, CDYL, CEBPZ, CELF2, CEMIP2, CENPC, CENPM, CEP120, CEP126, CEP128, CEP135, CEP152, CEP19, CEP192, CEP290, CEP295, CEP85L, CERS4, CFAP119, CFLAR, CHAF1A, CHD1, CHD2, CHD7, CHD9, CHERP, CHI3L2, CHMP1B, CHMP7, CHRNA1, CHST10, CHST11, CHST12, CHST2, CIAO3, CIB2, CIBAR2, CIITA, CIRBP, CKAP2, CKS2, CLASRP, CLCN3, CLEC16A, CLEC2D, CLEC4C, CLIC1, CLIC3, CLK4, CLMB, CLN8, CLNK, CLNS1A, CMTM6, CMTM7, CMTR2, CNFN, CNN2, CNNM4, CNOT1, CNOT2, CNOT4, CNPPD1, CNPY3, CNR2, CNTNAP2, CNTRL, COBLL1, COCH, COL19A1, COL4A3, COL4A4, COL9A2, COL9A3, COMMD6, COQ7, CORO1A, CORO1C, CORO7, COTL1, CPNE5, CR1, CR2, CRACR2A, CRACR2B, CRCP, CREBRF, CREM, CRIP1, CRKL, CRLF3, CRNKL1, CRTC3, CSF2RB, CSGALNACT1, CSK, CSNK1D, CSNK1G2, CSTF2T, CTC1, CTDP1, CTNS, CTR9, CTSH, CWC22, CWC25, CWF19L2, CXCR4, CXCR5, CXXC1, CYB561A3, CYBA, CYBC1, CYFIP2, CYLD, CYRIA, CYRIB, CYTH1, CYTH4, CYTIP, DAAM1, DAPP1, DBF4, DBNL, DCAF16, DCK, DCP1A, DDHD2, DDX17, DDX18, DDX19B, DDX21, DDX24, DDX27, DDX5, DDX6, DEF6, DENND1B, DENND1C, DENND3, DENND4A, DENND4B, DERL3, DGKA, DGKD, DGKE, DHPS, DHRS9, DHX36, DHX9, DIAPH1, DIPK2A, DIRAS1, DIS3, DMXL1, DNAJB14, DNAJB5, DNAJC10, DNAJC27, DNAJC4, DNAJC5B, DNASE1, DNMBP, DNTTIP2, DOCK10, DOCK2, DOCK8, DOK1, DOK3, DOK7, DPF2, DPF3, DPP3, DRAM2, DUS2, DUSP2, DUSP22, DUSP4, DUSP5, DYRK4, DZANK1, E2F5, EAF2, EBF1, EBLN2, EDEM1, EDRF1, EED, EEF1A1, EEF1B2, EEF1G, EEF2, EEIG1, EFCAB13, EFHC1, EGLN3, EHD1, EHD3, EHMT1, EIF2AK3, EIF3A, EIF3C, EIF3D, EIF3E, EIF3F, EIF3L, EIF4A2, EIF4A3, EIF4B, EIF4H, EIF5, ELF1, ELMO1, ELMO3, ELOA, ELOVL5, EMB, EML4, EMP3, ENTPD1, ENTPD4, ENTPD7, EPB42, EPC1, EPC2, EPHB1, EPM2AIP1, EPOP, EPOR, EPS15L1, ERAP2, ERC1, ERICH1, ERN1, ERV3-1, ESR2, ETF1, ETV3, ETV6, EVI2A, EVI2B, EVL, EXO5, EXOC6, EXOSC6, EZR, FAABTP, FAM133B, FAM13B, FAM167A, FAM177A1, FAM177B, FAM184B, FAM43A, FAM53B, FAM53C, FAM76A, FAM78A, FANCA, FANCD2, FARP2, FAS, FAU, FBL, FBRS, FBXL12, FBXL3, FBXO10, FBXO21, FBXO33, FBXO34, FBXO41, FBXW4, FBXW7, FCER1A, FCER2, FCGR2B, FCHO1, FCHSD1, FCHSD2, FCMR, FCRL1, FCRL2, FCRL3, FCRL5, FCRLA, FGD2, FGF22, FKBP11, FLT3, FMNL1, FNBP1, FNBP4, FOSB, FOXJ2, FOXK1, FOXP1, FRYL, FUBP1, FUS, FUT7, FUT8, FXYD5, FXYD7, FYTTD1, G3BP2, GAB1, GABARAPL2, GABPB1, GABPB2, GALNT10, GALNT3, GALNT6, GAPT, GCC2, GCSAM, GDF11, GDI2, GDPD5, GEN1, GFER, GGA2, GGA3, GHRL, GIGYF1, GINS4, GIT2, GLCCI1, GLIPR1, GLS, GMEB1, GMEB2, GMIP, GMPPB, GNA12, GNA15, GNB5, GNG7, GNL3, GOLGB1, GPATCH8, GPBP1, GPM6A, GPR132, GPR157, GPR18, GPR183, GPR65, GPS2, GPSM3, GRAMD1B, GRAMD1C, GRAP, GRB2, GRK3, GRK6, GTF2B, GTF2E2, GTF2F1, GTPBP1, GZMB, H1-3, H2AC11, H2BC21, H3-3B, H3-5, H3C10, HAGHL, HAUS3, HAUS5, HCLS1, HDAC1, HDAC10, HDAC9, HECA, HELLS, HERC3, HERPUD1, HERPUD2, HIF1AN, HIVEP1, HK1, HLA-C, HLA-DMA, HLA-DMB, HLA-DOA, HLA-DOB, HLA-DPA1, HLA-DPB1, HLA-DQA1, HLA-DQA2, HLA-DQB1, HLA-DQB2, HLA-DRA, HLA-DRB1, HLA-E, HMBOX1, HMGA1, HMGB1, HMGN4, HMGXB3, HMSD, HNRNPA0, HNRNPA1, HNRNPA1L2, HNRNPDL, HNRNPH3, HNRNPK, HNRNPM, HNRNPU, HNRNPUL1, HOMER1, HOPX, HSH2D, HSPA13, HSPA4, HVCN1, IBA57, ICA1L, ICAM3, ICOSLG, IDH3A, IDI1, IDO1, IER2, IFI16, IFIH1, IFNLR1, IFRD1, IFT57, IGFLR1, IGL, IKBKB, IKZF1, IKZF3, IL10RA, IL16, IL18R1, IL21R, IL23A, IL27RA, IL6, ILF3, INAFM2, INCENP, INO80, INPP4A, INPP5B, INPP5D, INPP5F, INTS4, INTS6, IQCB1, IQCN, IQSEC1, IRAG2, IRF2BP2, IRF4, IRF7, IRF8, IRF9, ISCU, ISG20, ISG20L2, ITFG2, ITGA4, ITGAE, ITGB7, ITM2C, ITPKB, ITPR1, ITPRIPL1, ITSN2, IWS1, IZUMO4, JADE2, JAK1, JAK2, JAK3, JAM3, JCHAIN, JHY, JMJD1C, JMY, JOSD1, JRK, JSRP1, JUNB, KBTBD4, KBTBD8, KCNK17, KCNN4, KCNQ5, KCTD5, KDM2A, KDM2B, KDM3A, KDM4B, KDM4C, KDM5A, KDM6B, KHDRBS1, KHNYN, KIF2A, KIF3A, KIF3C, KLF13, KLF3, KLHL14, KLHL18, KLHL28, KLHL6, KLK1, KMT2A, KMT2C, KMT2E, KNTC1, KPNA2, KPNA5, KPNA6, KPNB1, KRABD5, KRAS, KTI12, KYNU, L3MBTL3, LAMP3, LAMP5, LAPTM5, LARGE2, LAT2, LAX1, LBH, LCP1, LDAF1, LDHB, LDLRAD4, LEMD3, LETM2, LIAT1, LILRA4, LILRB1, LIMD2, LIPE, LMOD3, LONRF1, LPAR2, LPAR5, LPCAT1, LPIN1, LPXN, LRCH3, LRCH4, LRIG2, LRRC26, LRRFIP1, LRRK1, LRRK2, LSM14A, LSM7, LSM8, LSP1, LTA, LTA4H, LTB, LUC7L3, LY86, LY9, LYL1, LYN, LYRM7, LYSMD2, LYST, MACC1, MACROD2, MAD1L1, MALT1, MAN2B1, MAP1A, MAP1LC3B, MAP3K1, MAP3K2, MAP3K8, MAP3K9, MAP4K1, MAP4K2, MAP4K4, MAP9, MAPK1IP1L, MAPKBP1, MAPRE1, MAPRE2, MARCKSL1, MARF1, MARK3, MAST3, MASTL, MBD4, MBD5, MBLAC1, MBP, MCL1, MCM5, MCOLN2, MCPH1, MCTP2, MCUB, MDM4, MDN1, MED10, MED17, MED26, MED28, MED30, MED31, MED9, MEF2A, MEF2C, MEI1, MEPCE, METTL16, METTL21A, METTL4, METTL8, MFNG, MGA, MGAT5, MICAL1, MICAL3, MICU2, MIDEAS, MIDN, MIEF2, MIMS1, MIOS, MIS18BP1, MKNK2, MKRN1, MOB1A, MOB3A, MON1B, MPG, MR1, MREG, MS4A1, MSL2, MTF1, MTHFR, MTMR14, MTMR6, MTMR9, MTPN, MX1, MX2, MYADM, MYBL2, MYCBP2, MYEF2, MYL12A, MYO1F, MYO1G, MZB1, MZT1, N4BP2L1, N4BP2L2, N4BP3, NAA15, NAA25, NAA40, NABP1, NACA, NAF1, NAP1L1, NAPG, NAPSA, NAT1, NBPF14, NBPF20, NBPF26, NCF1, NCF4, NCKAP1L, NCOA3, NCOR1, NCR3, NDE1, NDEL1, NEIL1, NEK8, NFATC1, NFATC2IP, NFKB2, NFKBID, NFX1, NGDN, NGLY1, NIBAN3, NIN, NIP7, NIPA2, NIPAL3, NKTR, NKX3-1, NLRC5, NOA1, NOC3L, NOLC1, NOMO3, NOP53, NOP58, NOPCHAP1, NPAT, NPIPB11, NPIPB4, NPIPB5, NPM1, NR3C1, NR3C2, NR4A1, NR4A2, NR4A3, NRROS, NSD3, NSMCE3, NT5C3A, NTNG1, NUAK2, NUCLEOLIN, NUP107, NUP210, NUP88, NUP98, NXT1, OAZ1, OBI1, ODC1, OGA, OPA3, ORAI1, ORAI2, ORC6, OSBPL10, OSBPL2, OTUD3, OTUD4, OXCT1, P2RX1, P2RX5, P2RY14, P2RY6, PABPC1, PACC1, PACS1, PACSIN1, PADI4, PAF1, PAFAH1B1, PAK2, PAN3, PARD6A, PARM1, PARP1, PARP14, PARP15, PARVB, PARVG, PASK, PATL2, PAX5, PBRM1, PBX4, PBXIP1, PCDH9, PCED1B, PCF11, PCM1, PCNX4, PCSK7, PDCD4, PDE4A, PDE4B, PDE6B, PDE7A, PDLIM1, PDPK1, PDS5B, PEA15, PELI1, PFDN5, PFKFB2, PFKP, PFN1, PGAP1, PGGT1B, PHACTR1, PHF1, PHF20, PHIP, PHKB, PHTF1, PHYKPL, PIAS1, PIK3CD, PIK3CG, PIK3IP1, PIK3R6, PIKFYVE, PILRB, PIM3, PIP4K2A, PIP5K1B, PITPNM1, PKHD1L1, PKIG, PLAC8, PLCG2, PLD4, PLEKHA2, PLEKHB1, PLEKHF2, PLEKHG1, PLEKHG2, PLEKHG7, PLEKHJ1, PLEKHO1, PMAIP1, PMEPA1, PMM2, PMPCB, PNISR, PNN, PNOC, PNPLA8, PNRC1, PNRC2, POLB, POLH, POLK, POLM, POLR1D, POLR1E, POLR1F, POLR1H, POLR2A, POLR2B, POLR2J2, POLR2J3, POLR3D, POU2AF1, POU2F2, POU5F2, POU6F1, PPHLN1, PPIG, PPIL4, PPM1K, PPP1R14B, PPP1R15A, PPP1R16B, PPP1R2, PPP2CA, PPP2R2A, PPP2R5C, PPP3CA, PPP3CC, PPP4R3A, PPRC1, PPWD1, PRCD, PRDM2, PRDM4, PRICKLE1, PRKCB, PRKCE, PRKD2, PRKD3, PRMT1, PRMT9, PROSER1, PRP4K, PRPF40A, PRPF8, PRPSAP2, PRRC2C, PRXL2C, PSIP1, PSPC1, PTCRA, PTGDS, PTK2B, PTMA, PTPN1, PTPN18, PTPN2, PTPN22, PTPN6, PTPN7, PTPRC, PTPRS, PVRIG, PWP1, PWWP2B, PXK, QRSL1, QSOX2, QTRT2, R3HDM4, RAB11FIP1, RAB30, RAB37, RAB3GAP1, RAB4B, RAB8A, RAB8B, RABEP1, RABEP2, RABGAP1L, RAC2, RACK1, RALGAPA1, RALGPS1, RALGPS2, RANBP2, RAPGEF1, RASA2, RASA4, RASAL3, RASGEF1B, RASGRP1, RASGRP2, RASGRP3, RASSF2, RASSF3, RASSF5, RASSF6, RAVER1, RBBP6, RBBP8, RBL1, RBM12, RBM23, RBM25, RBM26, RBM34, RBM38, RBM39, RBM4, RBM48, RBM5, RBM6, RC3H1, RCAN3, RCN2, RCSD1, REC8, RECQL, REL, RELL2, RELT, RESF1, REV3L, REXO1, RFC3, RFTN1, RFX1, RFX3, RFX5, RFXAP, RGPD5, RGS1, RGS13, RGS19, RGS2, RHBDD1, RHBDF2, RHEBL1, RHEX, RHOF, RHOG, RHOH, RIC1, RIC3, RIGI, RILPL2, RINL, RIOK2, RIOX1, RIPK2, RIPK3, RIPOR2, RLF, RLN2, RMC1, RMI2, RNASE6, RNASEH2B, RNASET2, RNF138, RNF139, RNF168, RNF216, RNF34, RNF41, RNF6, RNGTT, RNMT, RNPS1, ROCK1, RPA2, RPAP3, RPIA, RPL10A, RPL11, RPL12, RPL13, RPL13A, RPL14, RPL15, RPL17, RPL18, RPL18A, RPL19, RPL21, RPL22, RPL22L1, RPL23, RPL23A, RPL24, RPL26, RPL27, RPL27A, RPL28, RPL29, RPL3, RPL30, RPL31, RPL32, RPL34, RPL35, RPL35A, RPL36, RPL36AL, RPL37, RPL4, RPL41, RPL5, RPL6, RPL7, RPL7A, RPL9, RPLP0, RPLP1, RPLP2, RPS10, RPS11, RPS12, RPS13, RPS14, RPS15, RPS15A, RPS16, RPS18, RPS19, RPS2, RPS20, RPS21, RPS23, RPS24, RPS25, RPS27, RPS27A, RPS28, RPS29, RPS3, RPS3A, RPS5, RPS6, RPS6KA5, RPS6KB1, RPS7, RPS8, RPS9, RPSA, RPUSD1, RRAGC, RRAS2, RRM2B, RRP15, RRP7A, RSBN1, RSF1, RSL1D1, RSL24D1, RSRC2, RSRP1, RTN4IP1, RUBCN, RUBCNL, RUNDC1, RUNX3, S100Z, S1PR2, S1PR4, SACS, SAFB, SAFB2, SAMD4B, SAMD9, SAMD9L, SAMSN1, SARAF, SAV1, SAXO6, SBNO1, SCAF11, SCAMP5, SCAPER, SCIMP, SCLT1, SCRN1, SCT, SDE2, SDK2, SDR42E2, SEC31B, SEL1L3, SELENOK, SELENOT, SELL, SEMA4B, SEMA4D, SEMA7A, SENP3, SENP6, SEPHS1, SERPINB9, SERTAD2, SESN3, SETBP1, SETD2, SF1, SF3A1, SF3A2, SF3A3, SF3B1, SFI1, SFMBT1, SFPQ, SFT2D1, SGO1, SGPP2, SGTB, SH2B2, SH2B3, SH2D3A, SH3BP1, SH3BP5, SH3GLB2, SH3TC1, SH3YL1, SHCBP1, SHISAL2A, SHLD1, SHOC2, SIDT1, SIDT2, SIGLEC10, SIGLEC5, SIK1, SIN3B, SINHCAF, SIPA1L1, SIPA1L3, SIT1, SKAP2, SKIL, SLAMF1, SLAMF6, SLAMF7, SLBP, SLC12A6, SLC15A4, SLC16A3, SLC16A7, SLC20A1, SLC25A19, SLC25A32, SLC25A36, SLC25A37, SLC2A11, SLC2A3, SLC2A6, SLC35E1, SLC35F2, SLC37A1, SLC38A1, SLC39A3, SLC44A2, SLC4A7, SLC75A1, SLC7A1, SLC7A11, SLC7A5, SLC7A6, SLC7A6OS, SLCO4A1, SLCO5A1, SLFN13, SLU7, SLX4, SMAD3, SMAP2, SMARCA2, SMARCA5, SMARCB1, SMARCC1, SMARCD1, SMC5, SMC6, SMCHD1, SMDT1, SMG1, SMG6, SMIM14, SMIM5, SMKR1, SMPD2, SMPD3, SMU1, SNAI3, SND1, SNN, SNRNP70, SNRPN, SNU13, SNURF, SNX2, SNX20, SNX25, SNX29, SNX8, SNX9, SOBP, SOCS1, SOCS4, SOX4, SP100, SP110, SP140, SP140L, SP2, SP4, SPATA13, SPATA2, SPATA2L, SPCS3, SPDYA, SPEN, SPIB, SPINK2, SPINT2, SPMIP4, SPN, SPNS3, SPPL2B, SPTY2D1, SREBF2, SRGAP2B, SRPRA, SRRM1, SRRM2, SRRT, SRSF2, SRSF4, SRSF5, SRSF6, SRSF7, SRSF8, SS18, SS18L2, SSBP2, SSH2, SSPN, ST14, ST3GAL2, ST3GAL5, ST6GALNAC4, ST8SIA4, STAG1, STAG3, STAMBPL1, STAP1, STIM1, STIM2, STK17A, STK17B, STK39, STK4, STRBP, STRIP1, STX5, SULF2, SUN2, SUPT16H, SUPT5H, SUSD1, SWAP70, SYCP3, SYK, SYNE3, SYNGAP1, SYNGR1, SYNGR2, SYNRG, SYS1, SYTL1, SZT2, TAF1D, TAF4B, TAF5, TAF7, TAGAP, TAMALIN, TANK, TAP1, TAP2, TAPBP, TARS3, TBC1D10C, TBC1D22A, TBC1D5, TBCC, TCF3, TCF4, TCF7, TCL1A, TCOF1, TCP11L2, TCTN3, TDP1, TEC, TENT5C, TERF1, TERF2IP, TES, TESC, TESK2, TESPA1, TEX9, TFEB, TFEC, TGFB1, TGFBR1, TGIF1, TGIF2, THAP12, THAP2, THEMIS2, THG1L, THUMPD2, TIAM2, TIGAR, TIGD1, TIGD3, TIPARP, TLE1, TLE3, TLE4, TLE5, TLN1, TLR10, TLR6, TMC6, TMC8, TMED8, TMEM102, TMEM109, TMEM120B, TMEM131, TMEM131L, TMEM154, TMEM156, TMEM170A, TMEM18, TMEM216, TMEM243, TMEM273, TMEM67, TMEM8B, TMF1, TMIGD2, TMOD1, TMX4, TNFAIP8, TNFRSF10A, TNFRSF13B, TNFRSF13C, TNFRSF14, TNFRSF17, TNFSF15, TNFSF4, TNFSF9, TNIP2, TNPO3, TNR, TNRC6B, TOB2, TOGARAM1, TOP6BL, TOPORS, TOR3A, TOX, TOX2, TP53, TP53BP1, TPD52, TPK1, TPT1, TRA2A, TRABD, TRAF1, TRAF3, TRAF3IP3, TRAF4, TRAF5, TRAK1, TRAM2, TRAPPC1, TRDMT1, TRIM22, TRIM38, TRIM44, TRIM52, TRIM59, TRIM61, TRIM62, TRIR, TRMT44, TRPV3, TRRAP, TSPAN13, TSPAN3, TTC14, TTC17, TTC19, TTC21A, TTC3, TTC7A, TTF1, TTF2, TTN, TTPAL, TUBA1A, TUBA4A, TUT4, TVP23A, TXLNB, TXNDC11, TXNIP, TYK2, TYW1B, U2AF1, U2AF1L4, UBA52, UBA6, UBA7, UBE2D2, UBE2G1, UBE2I, UBE2J1, UBE2N, UBE3A, UBE3D, UBN1, UBR5, UBR7, UBXN1, UBXN11, UCP2, UGCG, UGT8, UHRF2, UIMC1, UNC13D, UPF2, UPK3BL1, USF1, USP12, USP15, USP24, USP34, USP36, USP6NL, USP8, UTRN, UVRAG, VAMP1, VAMP2, VASH2, VASP, VAV1, VAV2, VAV3, VCP, VCPKMT, VIPR2, VOPP1, VPREB3, VPS13C, VPS18, VPS37B, VPS51, VTI1A, WASF2, WBP11, WDFY2, WDFY4, WDR47, WDR74, WDR89, WDR91, WEE1, WHAMM, WIPF1, WIPF2, WNT10A, WSB1, XCL1, XKR6, XYLT1, YPEL5, YTHDC1, YTHDC2, YTHDF2, YWHAZ, ZBED5, ZBP1, ZBTB1, ZBTB20, ZBTB21, ZBTB24, ZBTB25, ZBTB32, ZBTB35, ZBTB39, ZBTB4, ZBTB43, ZBTB49, ZC3H12D, ZC3H7A, ZC3H8, ZC3HAV1, ZCCHC7, ZDBF2, ZDHHC21, ZDHHC23, ZFAT, ZFC3H1, ZFP30, ZFP36, ZFP36L2, ZFYVE27, ZMYM2, ZMYM5, ZNF10, ZNF100, ZNF107, ZNF121, ZNF124, ZNF136, ZNF14, ZNF140, ZNF141, ZNF154, ZNF160, ZNF165, ZNF169, ZNF184, ZNF207, ZNF224, ZNF227, ZNF230, ZNF236, ZNF24, ZNF250, ZNF26, ZNF267, ZNF273, ZNF274, ZNF292, ZNF296, ZNF317, ZNF324B, ZNF331, ZNF35, ZNF383, ZNF407, ZNF417, ZNF430, ZNF431, ZNF439, ZNF460, ZNF506, ZNF529, ZNF540, ZNF543, ZNF549, ZNF557, ZNF571, ZNF581, ZNF586, ZNF587B, ZNF589, ZNF614, ZNF668, ZNF671, ZNF672, ZNF675, ZNF699, ZNF708, ZNF721, ZNF736, ZNF738, ZNF75A, ZNF776, ZNF791, ZNF793, ZNF805, ZNF808, ZNF814, ZNF821, ZNF827, ZNF836, ZNF852, ZNF880, ZNF891, ZNF92, ZNF93, ZNFX1, ZSCAN16, ZSCAN18, ZSCAN29, ZUP1, ZZEF1

Column: Data_Sheet_2.xlsx-Table_S5-Table_S5_Gene_list_of_each_cell_type_used_for_LDSC-cts_analysis_in_GSE112271
Caption: (Ishigaki et al., 2020). The details of the two GWAS data are provided in **Supplementary Table 1**  Click here for additional data file
Genes (1738): A1BG, A1CF, AADAC, AAMDC, AAMP, ABAT, ABCA5, ABCA6, ABCA8, ABCB1, ABCB4, ABCC6, ABCD3, ABCF1, ABCG5, ABHD14B, ABT1, ACAA1, ACAA2, ACAD8, ACADM, ACADS, ACADSB, ACAT1, ACAT2, ACBD3, ACBD4, ACMSD, ACO1, ACO2, ACOT12, ACOT13, ACOT4, ACOX1, ACOX2, ACP1, ACSL1, ACSM2A, ACSM2B, ACSM5, ACSS3, ADGRV1, ADH1A, ADH1B, ADH4, ADH5, ADH6, ADHFE1, ADI1, ADIPOR1, ADK, ADRM1, AFM, AFMID, AFP, AGMAT, AGMO, AGPAT2, AGT, AGTR1, AGXT, AGXT2, AHCY, AHSG, AIG1, AIMP1, AIMP2, AK1, AK2, AK3, AK4, AKR1A1, AKR1B10, AKR1C1, AKR1C2, AKR1C3, AKR1C4, AKR1D1, AKR7A2, AKR7A3, ALAD, ALAS1, ALB, ALDH1A1, ALDH1B1, ALDH2, ALDH3A2, ALDH4A1, ALDH5A1, ALDH6A1, ALDH7A1, ALDH8A1, ALDOB, ALDOC, ALG14, ALG3, ALG5, ALG8, ALKBH7, AMBP, AMDHD1, AMN, AMT, ANAPC11, ANAPC13, ANG, ANGPTL3, ANGPTL4, ANGPTL8, ANP32A, ANPEP, ANTKMT, ANXA10, ANXA4, ANXA6, ANXA9, AOX1, AP3S1, APCS, APEH, APEX1, APH1A, APMAP, APOA1, APOA2, APOA5, APOB, APOC1, APOC2, APOC3, APOE, APOF, APOH, APOM, APRT, AQP11, AQP3, AQP9, ARF4, ARG1, ARL1, ARL4D, ARLN, ARMC1, ARMC10, ARPC1A, ARV1, ASGR1, ASGR2, ASL, ASPDH, ASPG, ASPH, ASS1, ATF5, ATF7IP2, ATG12, ATOX1, ATP1B1, ATP5F1A, ATP5F1C, ATP5IF1, ATP5MC1, ATP5MC3, ATP5ME, ATP5MF, ATP5MJ, ATP5MK, ATP5PD, ATP5PF, ATP5PO, ATP6V0B, ATP6V0E1, ATP6V0E2, ATP6V1C1, ATP6V1D, ATPAF1, ATRN, AUP1, AURKAIP1, AZGP1, AZIN1, BAAT, BABAM1, BACE2, BAG2, BAG6, BAIAP2L1, BANF1, BCCIP, BCHE, BCKDK, BCL2L10, BDH1, BET1, BHMT, BHMT2, BKGD, BLVRB, BNIP3, BOK, BOLA1, BOLA3, BORCS7, BPHL, BPNT1, BPNT2, BTD, C15orf40, C15orf61, C1D, C1QBP, C1R, C1RL, C1S, C1orf115, C1orf122, C1orf35, C1orf53, C2, C2orf72, C3, C4BPA, C4BPB, C5, C5orf15, C6, C6orf136, C6orf89, C8A, C8B, C8G, C8orf33, C8orf82, C9, CA5A, CADM1, CALR, CAMK2N1, CANX, CARHSP1, CAT, CBR1, CBR4, CBS, CCDC107, CCDC124, CCDC167, CCDC47, CCDC51, CCDC57, CCL20, CCS, CCT3, CCT6A, CCT7, CD14, CD302, CDC5L, CDH1, CDH2, CDHR5, CDK5RAP3, CDO1, CEACAM1, CEBPA, CEBPB, CEBPD, CEBPG, CENPV, CEP57, CERS2, CERS4, CES1, CES2, CFAP68, CFB, CFH, CFHR1, CFHR2, CFHR3, CFHR4, CFHR5, CFI, CFL2, CHCHD1, CHCHD10, CHCHD5, CHCHD7, CHD1L, CHDH, CHI3L1, CHMP2A, CHP1, CHPF, CHPT1, CHRDL2, CHST13, CIAO1, CIAO2A, CIB1, CIDEB, CINP, CISD1, CISD2, CISH, CKS1B, CLDN1, CLDN12, CLDN15, CLDN3, CLDN7, CLINT1, CLNS1A, CLPP, CLPTM1, CLPTM1L, CLPX, CLU, CLUH, CLYBL, CMAS, CMBL, CMC1, CMPK1, CMSS1, CMTM8, CNGA1, CNIH1, CNIH4, CNPY2, COA3, COA4, COA5, COA6, COBLL1, COMMD4, COMMD5, COMT, COMTD1, COPA, COPE, COPRS, COPS5, COPS6, COPZ1, COQ10A, COQ5, COQ8A, COQ9, COX11, COX14, COX17, COX20, COX5A, COX5B, COX6A1, COX6A2, COX6B1, COX6C, COX7A2, COX7A2L, COX7C, COX8A, COXFA4, CP, CPB2, CPD, CPN1, CPN2, CPNE3, CPQ, CPS1, CPT2, CRAT, CRB3, CREB3L3, CRELD1, CRELD2, CRIPT, CRIPTO, CRLS1, CROT, CRP, CRYAA, CRYL1, CRYZ, CSAD, CSNK2B, CTH, CTSA, CTSF, CUTA, CXADR, CXCL2, CXXC5, CYB561D2, CYB5A, CYB5R1, CYC1, CYCS, CYP27A1, CYP2C18, CYP2C8, CYP2C9, CYP2D6, CYP2E1, CYP2J2, CYP4A11, CYP4A22, CYP4F11, CYP4F2, CYP7B1, DAD1, DAO, DAP3, DBI, DCAF13, DCAF6, DCPS, DCXR, DDC, DDOST, DDRGK1, DDT, DDX49, DECR1, DECR2, DEFB1, DENND10, DERL1, DERL3, DESI1, DGAT1, DGAT2, DGCR6L, DHCR24, DHCR7, DHODH, DHRS1, DHRS2, DHRS4, DHRS4L2, DHRS7, DHTKD1, DHX29, DIAPH1, DIO1, DLD, DMGDH, DNAJA3, DNAJB11, DNAJB9, DNAJC19, DNAJC22, DNAJC3, DNPEP, DNPH1, DPAGT1, DPH3, DPM3, DPP4, DPY30, DPYS, DSP, DUS1L, DUSP22, DUSP23, EAPP, EBAG9, EBNA1BP2, EBPL, ECE2, ECH1, ECHDC2, ECHDC3, ECHS1, ECI1, ECI2, EEF1E1, EEF2KMT, EFNA1, EFR3A, EGFR, EHHADH, EI24, EIF2AK1, EIF2D, EIF2S1, EIF3H, EIF3I, EIF4E2, EIF4EBP1, EIF4G1, EIF5, EIF6, ELF3, ELOC, ELOVL2, ELOVL5, EMC2, EMC3, EMC4, EMC7, EMG1, ENDOG, ENHO, ENO1, ENSA, ENTPD5, ENY2, EPB41L4B, EPHX1, EPHX2, EPS8L2, ERBB3, ERG28, ERGIC1, ERGIC3, ERH, ERICH5, ERLEC1, ERLIN1, ERLIN2, ERO1B, ERP29, ERP44, ERRFI1, ESD, ESPN, ETFA, ETFB, ETFRF1, ETHE1, ETNK2, ETNPPL, EVA1A, EXOSC4, EXOSC5, EXT1, F10, F11, F11R, F12, F13B, F2, F5, F7, FAAH, FABP1, FAH, FAHD1, FAM114A1, FAM162A, FAM174C, FAM20A, FAM8A1, FARS2, FASN, FASTK, FASTKD4, FBP1, FBXO17, FBXO2, FBXO22, FBXO25, FBXO9, FDPS, FDX1, FETUB, FGA, FGB, FGF21, FGFR4, FGG, FGGY, FGL1, FH, FHIT, FIS1, FKBP11, FKBP2, FKBP3, FKBP8, FLAD1, FLOT1, FMO3, FMO5, FN1, FNDC4, FNTA, FOXA3, FST, FTCD, FTL, FUOM, FURIN, FXN, FXYD1, G6PC1, GADD45A, GADD45G, GALE, GALK1, GALK2, GALT, GAMT, GAPDH, GATB, GATD3, GATM, GBP7, GC, GCAT, GCDH, GCHFR, GCKR, GCLC, GCSH, GDA, GET1, GFER, GFUS, GGCT, GGCX, GGH, GHITM, GLDC, GLMP, GLO1, GLRX, GLRX2, GLRX5, GLS2, GLTPD2, GLUD1, GLYAT, GLYATL1, GLYCTK, GMDS, GMNN, GMPPA, GNMT, GNPNAT1, GOLPH3, GOLT1A, GORASP2, GOSR2, GOT1, GOT2, GPAA1, GPAM, GPANK1, GPATCH4, GPC5, GPC6, GPD1, GPLD1, GPS1, GPX2, GPX3, GRB14, GRHPR, GRINA, GRPEL1, GRTP1, GSDMD, GSS, GSTA1, GSTK1, GSTO1, GSTZ1, GTF2A2, GTF2H5, GUK1, GYS2, H1-2, H2AC6, H2BC12, HAAO, HABP2, HACD3, HACL2, HADH, HADHA, HADHB, HAGH, HAO1, HAX1, HDDC3, HDHD3, HDHD5, HDLBP, HEBP1, HEBP2, HEXB, HHEX, HIBADH, HIBCH, HIGD1A, HINT1, HINT2, HJV, HM13, HMBS, HMGA1, HMGCL, HMGCS1, HMGCS2, HNF4A, HNMT, HOOK1, HP, HPD, HPGD, HPN, HPR, HPX, HRG, HSBP1L1, HSCB, HSD17B11, HSD17B13, HSD17B2, HSD17B4, HSD17B6, HSD17B7, HSD17B8, HSD3B7, HSDL2, HSF1, HSP90B1, HSPA5, HSPA9, HSPE1, HTATIP2, HYAL1, HYOU1, IARS2, ICAM3, IDH1, IDH2, IDH3A, IDI1, IFI35, IFITM3, IFT20, IFT25, IFT27, IFT43, IGFBP1, IGFBP2, IGSF8, IL17RB, IL17RC, IL32, ILF2, ILRUN, IMMP1L, IMMP2L, IMP3, IMP4, IMPA2, IMPDH2, INHBE, INSIG1, IQGAP2, IRF6, ISCA1, ISCA2, ISOC1, ISOC2, ITIH1, ITIH2, ITIH4, IVD, JAGN1, JTB, KANK1, KCNC2, KCNK1, KCTD3, KDELR1, KDELR2, KGD4, KHK, KIF21A, KIF22, KLB, KLC4, KLF15, KLHDC2, KLHDC3, KLKB1, KNG1, KRT18, KRT8, KRTCAP2, KYNU, LACTB, LACTB2, LAD1, LAMTOR2, LAMTOR5, LAPTM4B, LARP4, LBP, LCN2, LDHA, LDHD, LDLRAD4, LEAP2, LECT2, LEPR, LGALS4, LGR4, LHPP, LIN7A, LIPC, LMAN1, LMAN2, LMBRD2, LMO7, LPCAT3, LPGAT1, LPIN2, LRATD2, LRCOL1, LRG1, LRPAP1, LRRC28, LRRC59, LRRC61, LSM1, LSM2, LSM4, LSM5, LSR, LTAP1, LYPLA1, LYPLA2, LYPLAL1, LYRM1, LYRM4, LYZ, MAB21L4, MACO1, MACROD1, MAD2L2, MAGOH, MAL2, MALSU1, MAN1A1, MAN1A2, MANF, MAPK6, MASP2, MAT1A, MBL2, MCCC2, MCEE, MCFD2, MCRIP2, MCUR1, MDH1, MDH2, MDK, MEA1, MECR, MED30, MED8, MESD, METTL23, METTL26, MGAT4B, MGMT, MGST1, MGST2, MIA3, MICOS13, MIEN1, MIF, MKKS, MLEC, MLF2, MLIP, MMAB, MMADHC, MMUT, MOCS1, MOCS2, MORN2, MPC1, MPC2, MPI, MPLKIP, MPST, MPV17L, MRFAP1L1, MRPL10, MRPL11, MRPL12, MRPL13, MRPL14, MRPL15, MRPL16, MRPL19, MRPL2, MRPL20, MRPL21, MRPL22, MRPL23, MRPL24, MRPL27, MRPL28, MRPL32, MRPL34, MRPL36, MRPL37, MRPL39, MRPL4, MRPL40, MRPL41, MRPL42, MRPL43, MRPL44, MRPL46, MRPL47, MRPL51, MRPL52, MRPL55, MRPL57, MRPL58, MRPL9, MRPS10, MRPS11, MRPS12, MRPS14, MRPS15, MRPS16, MRPS18A, MRPS18B, MRPS18C, MRPS2, MRPS22, MRPS23, MRPS25, MRPS26, MRPS28, MRPS30, MRPS33, MRPS34, MRPS35, MRPS5, MRPS7, MRPS9, MRTO4, MSMO1, MSRB1, MSRB2, MST1, MT1A, MT1X, MTCH1, MTCH2, MTDH, MTERF3, MTFR1, MTHFD1, MTHFS, MTMR4, MTSS1, MTTP, MTX1, MYC, MYDGF, MYO1B, MZT2A, MZT2B, NAA20, NADK2, NAGS, NAPA, NAPRT, NAT8, NAXE, NCLN, NCOA2, NDFIP1, NDRG2, NDUFA10, NDUFA12, NDUFA13, NDUFA2, NDUFA3, NDUFA5, NDUFA6, NDUFA8, NDUFA9, NDUFAB1, NDUFAF1, NDUFAF2, NDUFAF3, NDUFAF6, NDUFAF8, NDUFB1, NDUFB10, NDUFB3, NDUFB5, NDUFB6, NDUFB7, NDUFB9, NDUFC1, NDUFC2, NDUFS1, NDUFS2, NDUFS3, NDUFS4, NDUFS6, NDUFS7, NDUFS8, NDUFV1, NDUFV2, NDUFV3, NECTIN2, NEK6, NENF, NEU1, NEU4, NHERF1, NHP2, NIFK, NIPSNAP1, NIT2, NMD3, NME1, NME1-NME2, NME4, NNMT, NNT, NOL7, NOP16, NOPCHAP1, NPRL2, NPW, NQO1, NQO2, NR0B2, NR1H4, NR1I3, NR2F6, NRBP2, NSL1, NSMCE2, NT5C3B, NTAN1, NTHL1, NTMT1, NTPCR, NUBP2, NUCB2, NUDC, NUDCD2, NUDT14, NUDT16, NUDT16L1, NUDT3, NUDT5, NUDT7, NUDT8, NUPR1, OAF, OARD1, OCEL1, OCIAD1, OCIAD2, OCLN, OGFOD2, OGFOD3, OLA1, OLFM2, ONECUT1, ORAI3, ORM1, ORM2, ORMDL2, ORMDL3, OS9, OSBP, OSBPL9, OSGIN1, OSTC, OXLD1, P4HB, PAH, PAICS, PAIP1, PAIP2, PAIP2B, PAK1IP1, PANK3, PAPPA2, PAPSS2, PAQR9, PARK7, PARP1, PC, PCBD1, PCCA, PCCB, PCK1, PCK2, PCOLCE2, PCSK6, PCTP, PCYT2, PDCD5, PDHB, PDIA3, PDIA4, PDIA6, PDK2, PDZK1, PDZK1IP1, PEBP1, PECR, PEMT, PEPD, PERP, PEX11B, PEX16, PEX19, PEX2, PFDN2, PFDN6, PGLYRP2, PGM1, PGRMC2, PHB1, PHB2, PHGDH, PHPT1, PHYH, PID1, PIGP, PIGR, PIGT, PIH1D1, PINK1, PIPOX, PKLR, PLA2G12B, PLA2G2A, PLCXD2, PLEKHF1, PLG, PLGLB2, PLOD1, PLPBP, PLPP5, PMF1, PMM1, PMPCA, PMPCB, PMVK, PNKD, PNO1, PNPO, POLD2, POLD4, POLDIP2, POLR1H, POLR2C, POLR2E, POLR2F, POLR2H, POLR2I, POLR2J, POLR2K, POLR2L, POLR3GL, PON1, PON2, PON3, POP5, POP7, POR, PPA1, PPA2, PPARGC1A, PPCS, PPIB, PPIC, PPIL1, PPP1CA, PPP1R11, PPP1R14B, PPP1R16A, PPP1R1A, PPP1R7, PPP2R1B, PPP2R5A, PPP4R2, PRADC1, PRAP1, PRCC, PRDX1, PRDX2, PRDX3, PRDX5, PRDX6, PREB, PRELID1, PRG4, PRICKLE4, PRKAB2, PRKDC, PROC, PRODH2, PROS1, PROX1, PRPF19, PRPSAP1, PRXL2A, PSAT1, PSENEN, PSMA3, PSMA4, PSMA5, PSMB1, PSMB2, PSMB4, PSMB5, PSMB7, PSMB8, PSMC2, PSMC3, PSMC4, PSMC6, PSMD1, PSMD11, PSMD12, PSMD2, PSMD3, PSMD4, PSMD6, PSMD7, PSMD8, PSME2, PSMF1, PSMG1, PSMG3, PSMG4, PTGES2, PTGR1, PTP4A1, PTPRF, PTRH1, PTRH2, PTS, PUF60, PUS3, PXMP2, PYCR1, PYCR3, PYGL, PYURF, QDPR, QPRT, RAB11FIP4, RAB13, RAB17, RAB18, RAB1A, RAB26, RAB2A, RAB4A, RAB5IF, RABEPK, RABIF, RAD21, RAD23B, RALGPS2, RAMAC, RAMP1, RANBP1, RARRES2, RARS1, RBCK1, RBIS, RBKS, RBP4, RBP5, RCL1, RCN1, RDH10, RDH16, REEP5, REEP6, RER1, RETSAT, RFFL, RFXANK, RGS14, RHOBTB3, RHOD, RIDA, RING1, RMDN1, RND1, RNF181, RNF5, ROMO1, RORC, RPA3, RPL26L1, RPL30, RPL7, RPL8, RPN1, RPN2, RPP25L, RPS18, RPS19BP1, RPS20, RRBP1, RRP15, RRP36, RRS1, RTP3, SAA1, SAA2, SAA4, SACK1H, SAR1B, SARDH, SAT2, SAYSD1, SC5D, SCAMP3, SCAND1, SCARB1, SCCPDH, SCD, SCP2, SCRN2, SDC1, SDC2, SDC4, SDF2, SDF2L1, SDF4, SDHA, SDHB, SDHC, SDHD, SDS, SDSL, SEC11C, SEC13, SEC14L2, SEC16B, SEC61A1, SEC61B, SEC61G, SELENBP1, SELENOP, SELENOS, SEPHS2, SERF2, SERINC2, SERINC5, SERPINA1, SERPINA10, SERPINA11, SERPINA3, SERPINA4, SERPINA5, SERPINA6, SERPINC1, SERPIND1, SERPINF1, SERPINF2, SERPING1, SF3B5, SFXN1, SGK2, SH3BGRL2, SHARPIN, SHD, SHFL, SHMT1, SHMT2, SHROOM1, SIAH2, SIGIRR, SIGMAR1, SIL1, SIRT5, SIVA1, SKIC8, SLC10A1, SLC13A5, SLC16A1, SLC17A4, SLC22A1, SLC22A10, SLC22A7, SLC22A9, SLC25A1, SLC25A11, SLC25A13, SLC25A18, SLC25A20, SLC25A39, SLC25A4, SLC25A47, SLC27A2, SLC27A5, SLC29A1, SLC2A10, SLC2A2, SLC30A1, SLC30A10, SLC33A2, SLC35B1, SLC35B2, SLC35C1, SLC35D2, SLC37A4, SLC38A10, SLC38A4, SLC39A1, SLC39A11, SLC39A14, SLC39A3, SLC39A5, SLC39A7, SLC46A1, SLC50A1, SLC51A, SLC5A6, SLC66A2, SLC67A1, SLC7A9, SLCO1B1, SLIRP, SLPI, SMCO4, SMIM1, SMIM13, SMIM14, SMIM15, SMIM7, SMLR1, SMPD1, SMYD3, SNAP29, SNAPC5, SND1, SNF8, SNORC, SNRNP25, SNRPA1, SNRPC, SNRPD3, SNRPE, SNRPF, SNTB1, SOD1, SOD2, SORD, SORL1, SOX9, SPCS1, SPCS2, SPCS3, SPG21, SPON2, SPP1, SPP2, SPPL2A, SPR, SPRYD4, SPTSSA, SQLE, SQOR, SQSTM1, SRA1, SRM, SRP19, SRP68, SRP9, SRPK1, SRPRB, SSBP1, SSR1, SSR2, SSR3, ST6GAL1, STAMBP, STAP2, STARD10, STAU1, STEAP1, STEAP3, STK16, STMP1, STOML2, STRADB, STT3A, STT3B, STX5, SUB1, SUCLG1, SUCLG2, SULT1A1, SULT1A2, SULT2A1, SUMO1, SUPT4H1, SURF1, SURF4, SUSD3, SUSD4, SWI5, SYBU, SYNGR1, SYNGR2, SYVN1, TACO1, TAF11, TAF12, TAF9, TALDO1, TAPBP, TAPBPL, TAT, TATDN1, TBC1D7, TCAIM, TCEA3, TDO2, TDP2, TECR, TERF1, TEX264, TF, TFB2M, TFG, TFPI, TFR2, THAP7, THEM6, THOP1, THYN1, TIMCC, TIMM10, TIMM13, TIMM17A, TIMM8B, TKFC, TLCD4, TM4SF4, TM4SF5, TM7SF2, TMBIM6, TMCO1, TMED10, TMED2, TMED5, TMED7, TMED9, TMEM101, TMEM106C, TMEM123, TMEM126A, TMEM126B, TMEM141, TMEM14A, TMEM14B, TMEM14C, TMEM150A, TMEM161A, TMEM167A, TMEM176A, TMEM176B, TMEM179B, TMEM183A, TMEM192, TMEM205, TMEM208, TMEM220, TMEM223, TMEM230, TMEM254, TMEM256, TMEM33, TMEM37, TMEM38B, TMEM41B, TMEM45B, TMEM50B, TMEM53, TMEM59, TMEM70, TMEM9, TMEM92, TMEM97, TMEM98, TMPO, TMPRSS6, TMT1A, TMT1B, TMUB1, TMX2, TNFRSF1A, TNFSF10, TNIP1, TOLLIP, TOM1L1, TOMM20, TOMM22, TOMM40, TOMM5, TOMM70, TOR1AIP2, TP53I13, TP53INP1, TPD52, TPMT, TPST2, TRAM1, TRAP1, TRAPPC2L, TRAPPC3, TRAPPC6A, TRIAP1, TRIM27, TRIM55, TRIP6, TRIQK, TRMT10C, TRPM4, TRPT1, TRUB2, TSEN15, TSFM, TSKU, TSLIG1, TSNAX, TSPAN8, TST, TSTD1, TTC38, TTC39C, TTPA, TTR, TUBB2A, TUBG1, TUFM, TUSC2, TXN, TXN2, TXNDC12, TXNDC17, TXNDC9, TXNL1, TXNL4A, TXNRD2, UAP1, UBD, UBE2K, UBE2V2, UCHL5, UFC1, UGDH, UGP2, UGT2B10, UGT2B15, UGT2B4, UGT2B7, UMPS, UNC50, UNC5CL, UPB1, UQCC2, UQCC3, UQCC5, UQCR10, UQCRB, UQCRC1, UQCRC2, UQCRFS1, UQCRQ, UROD, UROS, USE1, VARS1, VDAC1, VDAC3, VIL1, VKORC1, VMA12, VNN1, VNN2, VPS25, VPS28, VPS52, VSNL1, VTN, WBP2, WDR18, WDR46, WWP1, XBP1, XDH, YBEY, YIF1A, YIF1B, YIPF3, YTHDF3, ZCCHC9, ZDHHC12, ZDHHC16, ZDHHC4, ZFAND1, ZFAND3, ZFAND6, ZFTRAF1, ZG16, ZHX1, ZMAT5, ZMPSTE24, ZNF593, ZNF706, ZNHIT1, ZNRD2
